Paper: PMC8642451
Source: Rummagene, which extracts columns of genes from supplementary tables. Genes are given as human symbols even where the study used another organism, and not in the table's order.

Column: main.nxml--Gene
Caption: potential crown jewel to personalized treatments for NSCLC (and likely other cancers as well) (**Table 2**)  Mechanisms of resistance against non-oncogene-targeting chemotherapiesABCB1ABCB4ABCB8ABCC1ABCC2ABCC3ABCC4ABCC10ABCG2GSK3βWNT5AAKTBCL-2MAPK14/P38αAKT/PI3KPTENNF-κBMVPCAV1RRM1ERCC1POLBPOLKRAD6BTDP2TOP2ANKX2.2FOXM1KinesinsSTMN1MAP4TUBBALDHCIC-3EGFRGSTIL-6SLC31A1
Genes (29): AKT1 TDP2 EGFR ABCC1 CAV1 ERCC1 ABCC2 RRM1 ABCG2 POLB MAP4 ABCB4 ABCC10 WNT5A ABCB1 UBE2B PTEN NKX2-2 POLK SLC31A1 MVP ABCB8 FOXM1 TUBB TOP2A ABCC4 STMN1 IL6 ABCC3
